Gene lists read by software from the paper's tables and supplementary files (Rummagene). Names were converted to human gene symbols, whatever the organism studied; row order is not kept.

Genes (18): CYP1B1, AHR, ERCC1, AHRR, NAT2, SULT1A1, CAT, EPHX1, GSTT1, NAT1, CYP1A1, UGT1A7, HIF1A, GSTM1, EPHX2, GSTP1, GSTA4, SOD2
Column: pone.0161102.s001.docx-0-Gene_Symbol
Caption: polymorphisms in a relevant gene, acting on health parameters affecting reproductive success (details in **S1 Table**)  Genes and polymorphisms relevant for defence against toxic smoke components and food heating products analysed in this study.(DOCX)  Click here for additional data file

Genes (8): CYP1A1, EPHX1, CYP1B1, EPHX2, NAT1, SOD2, NAT2, GSTP1
Column: pone.0161102.s005.docx-2-Gene_Symbol
Caption: variants observed in ancient hominins and anatomically modern humans. Details in Section B of **S1 Text**  Supporting Information.(DOCX)  Click here for additional data file

Genes (8): NAT1, EPHX1, UGT1A7, GSTT1, GSTA4, ERCC1, GSTP1, GSTM1
Column: pone.0161102.s005.docx-4-Gene_Symbol
Caption: variants observed in ancient hominins and anatomically modern humans. Details in Section B of **S1 Text**  Supporting Information.(DOCX)  Click here for additional data file

Paper: PMC5031311
